Source: Rummagene, which extracts columns of genes from supplementary tables. Genes are given as human symbols even where the study used another organism, and not in the table's order.

Genes (7): PPIA, ACTB, UBC, B2M, TBP, HPRT1, YWHAZ
Column: 1471-2199-8-114.nxml--Gene_Name
Caption: Table **1**  Tested reference genes for normalisation of qRT-PCR listed according to their expression stability calculated by the Normfinder softwareGADPHPPIARPLPB2MYWHAZHPRTRRN18SACTBUBCTBP

Paper: PMC2234425
